Paper: PMC12378236 (part 15 of 16)
Source: Rummagene, which extracts columns of genes from supplementary tables. Genes are given as human symbols even where the study used another organism, and not in the table's order.

Column: 41467_2025_62523_MOESM11_ESM.xlsx-Fig_8c-f_Sup_Fig_11c-g-Unnamed_51
Genes (1209): A1BG, AAAS, AASDHPPT, ABCC9, ABCE1, ACAA2, ACAT2, ACKR3, ACLY, ACOT7, ACOT9, ACSL3, ACTA2, ACTB, ACTC1, ACTG1, ACTG2, ACTN1, ACTN2, ACVR2A, ACVR2B, ADAMTS16, ADAMTS5, ADAMTS6, ADAMTS7, ADARB1, ADGRA3, ADISSP, ADORA2B, ADSL, AEBP1, AEBP2, AFF3, AGL, AHCY, AK1, AKAP12, AKAP4, AKR1B1, AKR1C1, AKR1C2, AKT1, ALPK2, ALPK3, ALYREF, AMOTL2, ANGPTL2, ANK2, ANKRD36B, ANKRD50, ANKRD9, ANLN, ANOS1, ANP32A, ANP32B, ANP32E, ANTXR1, ANXA5, ANXA6, AOPEP, AP1M1, AP1S2, APLN, AQP1, ARF4, ARHGAP11A, ARHGAP15, ARHGDIA, ARHGEF6, ARL2BP, ARL5A, ARL6IP1, ARL6IP6, ARMCX1, ARMCX2, ARPP21, ARSI, ASAP2, ASPM, ATAD2, ATAD5, ATG12, ATOH8, ATP11C, ATP1A2, AURKA, AURKB, BARD1, BARX2, BAZ1A, BAZ1B, BCAT1, BCAT2, BCL2L12, BDKRB1, BIRC5, BLCAP, BLM, BMPR2, BOD1, BOP1, BPNT2, BRIP1, BUB1, BUB1B, BZW2, C1QBP, C1QTNF3, C1QTNF5, C21orf58, C4orf46, C8orf88, CACHD1, CACNA2D1, CALD1, CALU, CAP2, CAPN6, CARHSP1, CASP8AP2, CBFB, CBX1, CBX5, CCDC88A, CCN1, CCN2, CCNA2, CCNB1, CCNB2, CCND2, CCND3, CCNY, CCT2, CCT3, CCT4, CCT7, CD151, CD82, CD99, CDC20, CDC25A, CDC25C, CDC27, CDC42EP1, CDC42EP3, CDC45, CDC6, CDCA2, CDCA3, CDCA4, CDCA5, CDCA7, CDCA8, CDH11, CDH13, CDH15, CDK1, CDK14, CDK2, CDK2AP1, CDK4, CDK6, CDK8, CDKN1C, CDKN3, CDON, CDT1, CDV3, CENPA, CENPE, CENPF, CENPH, CENPK, CENPM, CENPN, CENPU, CENPV, CENPW, CEP135, CEP55, CFH, CFL1, CFL2, CHAF1A, CHCHD3, CHD9, CHEK1, CHN1, CHODL, CHPT1, CHRNA1, CHRNB1, CHRND, CHST14, CHTF18, CIBAR1, CIP2A, CITED1, CKAP2, CKAP2L, CKAP4, CKAP5, CKS1B, CKS2, CLCN5, CLMP, CLSPN, CLSTN2, CMSS1, CMTM3, CNBP, CNN1, CNN2, CNN3, CNTLN, COA4, COIL, COL18A1, COL1A1, COL1A2, COL26A1, COL5A1, COL5A2, COL6A3, COL8A2, COLGALT2, CORO1C, CPAP, CREB5, CREBZF, CRISPLD2, CRTAP, CRYAB, CS, CSDC2, CSE1L, CSRP1, CSRP2, CTHRC1, CTNNB1, CTPS1, CXCR4, CYB5B, CYP51A1, CYYR1, CZIB, DAPK3, DARS1, DAZAP1, DBF4, DBI, DBN1, DCN, DCX, DDAH1, DDAH2, DDR2, DDX10, DDX39A, DDX39B, DEK, DENND2B, DENND5B, DEPDC1, DES, DHCR24, DHCR7, DHFR, DIAPH3, DIP2C, DIPK1B, DIXDC1, DLC1, DLGAP5, DMD, DNAJA1, DNAJC9, DNMT1, DPH3, DPYSL4, DPYSL5, DTL, DTYMK, DUT, E2F3, E2F7, ECT2, EDIL3, EDN3, EEF1B2, EEF1D, EFEMP2, EFNB1, EHD2, EID1, EIF1AX, EIF2S3, EIF3B, EIF4A1, EIF4EBP1, EIF4EBP2, EIF4G1, EIF4H, EIF5, EIF5A, EIF5B, ELN, ELOVL1, ELOVL5, EMC9, EMILIN1, EML4, EMP2, EN1, ENO1, ENO3, ENPP1, EPHB2, EPHB3, ERBB3, ERCC1, ERF, ERLIN1, EXO1, EXOSC5, EXOSC9, EZH2, F2R, FADS1, FADS2, FAM110B, FAM114A1, FAM171A1, FAM216A, FANCB, FANCD2, FANCI, FASN, FAT1, FAT3, FAT4, FBLN1, FBN1, FBN2, FBXO17, FBXO5, FDFT1, FDPS, FEN1, FERMT2, FGF13, FGF9, FGFBP3, FGFR4, FH, FHL3, FIBIN, FITM1, FJX1, FKBP10, FKBP14, FKBP7, FLNA, FLNC, FMNL3, FMR1, FN1, FNBP4, FOXC2, FOXM1, FOXN3, FOXO1, FRAS1, FRMD4A, FSCN1, FST, FSTL1, FUBP1, FUNDC2, FUS, FZD2, FZD4, G0S2, G3BP1, GAB2, GADD45A, GADD45GIP1, GALNT7, GAPDH, GART, GASK1B, GATM, GBP1, GDI2, GFRA1, GGH, GINS2, GINS4, GJC1, GLIPR2, GLO1, GLRX2, GLRX3, GLUL, GMNN, GMPS, GNAS, GNB4, GNG12, GNG2, GNG5, GOLIM4, GPATCH4, GPC3, GPM6B, GPR161, GPRC5B, GPRIN3, GPX7, GPX8, GREM2, GRPEL1, GSN, GSTM3, GTF3A, GTPBP4, GTSE1, GUCY1A2, GUCY1B1, GXYLT2, H1-0, H1-10, H1-2, H1-5, H2AC11, H2AC12, H2AC16, H2AC20, H2AC21, H2AC4, H2AC8, H2AX, H2AZ1, H2AZ2, H2BC15, H2BC18, H3C10, H3C2, H3C4, H3C8, H4C3, H4C4, HABP4, HAUS1, HDAC2, HDDC2, HDIP1, HECTD2, HEG1, HELLS, HES4, HEY1, HEYL, HILPDA, HJURP, HMGA2, HMGB1, HMGB2, HMGB3, HMGCR, HMGCS1, HMGN2, HMGXB4, HNRNPA0, HNRNPA1, HNRNPA2B1, HNRNPAB, HNRNPC, HNRNPD, HNRNPDL, HNRNPH3, HNRNPL, HNRNPR, HNRNPU, HOXA3, HOXB2, HOXB3, HOXB4, HOXB5, HS6ST2, HSP90AB1, HSPA13, HSPA9, HSPB1, HSPB2, HSPD1, HSPG2, HTRA1, IARS1, ICE1, ID3, IDH2, IDI1, IER3, IFRD2, IGF2, IGF2BP1, IGF2BP2, IGF2BP3, IGFBP3, IGFBP7, IKBIP, IL17B, ILF2, ILF3, ILK, IMMP2L, IMMT, IMPA2, IMPDH1, INCENP, INSIG1, INTS6L, IPO5, IPO7, IQCJ-SCHIP1, ISLR, ITGA1, ITGA4, ITIH5, ITM2A, ITPK1, JAKMIP2, JAM2, JAM3, JDP2, JOSD2, JPH2, JPT1, JSRP1, JUND, KANK2, KANK4, KAT6B, KATNA1, KATNBL1, KAZN, KCNA5, KCNE4, KCNE5, KCNH2, KCNMA1, KCNMB4, KCNS3, KDELR2, KDM1A, KHDRBS1, KIAA1755, KIF11, KIF14, KIF15, KIF18A, KIF20A, KIF20B, KIF21B, KIF22, KIF23, KIF2C, KIF4A, KIF5B, KIFC1, KLF2, KLHL13, KLHL41, KNL1, KNOP1, KNSTRN, KPNA2, KPNB1, KREMEN1, LAMC1, LASP1, LBH, LBR, LDHB, LDLR, LDLRAD3, LEFTY1, LEFTY2, LFNG, LGALS1, LGI2, LGMN, LGR4, LIG1, LIMK2, LIMS2, LIN7A, LIX1, LIX1L, LMCD1, LMNB1, LMNB2, LOXL1, LOXL2, LPAR4, LRIG1, LRP5, LRR1, LRRC17, LRRC59, LRRN1, LSM4, LSM5, LSS, LTBP4, LUM, LYAR, LYRM4, LZTS2, MACF1, MACROD1, MACROH2A2, MAD2L1, MAD2L2, MAGED2, MAGOHB, MAMSTR, MAN2A1, MAP2K5, MAP4, MAP4K4, MAP7D1, MAP7D3, MAPRE1, MARCHF3, MARCKS, MARVELD1, MBP, MCAM, MCM10, MCM2, MCM3, MCM5, MCM6, MCM7, MDFI, MDH2, MED28, MEF2C, MEGF10, MEIS3, MELK, MEST, MET, METRNL, MEX3C, MFAP2, MFAP4, MICAL1, MID1, MIS18BP1, MKI67, MLLT11, MLLT3, MMAB, MMP11, MMP2, MMP23B, MND1, MORF4L1, MORF4L2, MOXD1, MPST, MPV17L2, MRAS, MRLN, MRPL12, MRPL15, MRPL37, MRPL51, MRPS2, MRTO4, MSC, MSH6, MSMO1, MSN, MSRB3, MSX2, MTHFD1L, MUSK, MVD, MVK, MXD3, MYADM, MYBL2, MYC, MYF5, MYH10, MYL1, MYL11, MYL12A, MYL4, MYL9, MYMK, MYMX, MYOD1, MYOG, MZT1, N4BP2, NAB1, NAP1L1, NASP, NAV3, NCALD, NCAM1, NCAPD2, NCAPG, NCAPH, NCOA1, NDC80, NDN, NEB, NEDD4, NEDD4L, NEFL, NEFM, NEK6, NELL2, NES, NEXN, NFIB, NGFR, NID1, NIN, NME1, NME4, NNMT, NOG, NONO, NOP56, NOP58, NOTCH2, NOTCH3, NPM1, NRK, NRM, NSD2, NT5DC2, NTF3, NTMT1, NUCKS1, NUCLEOLIN, NUDT1, NUDT11, NUDT4, NUF2, NUP107, NUP62, NUSAP1, NUTF2, NXT1, OAF, ODC1, OLFML2A, OLFML2B, OLFML3, ORC6, P3H1, P4HA2, PA2G4, PAICS, PAK1IP1, PALM2AKAP2, PALMD, PARM1, PARP1, PARVA, PARVB, PAX7, PCDH9, PCGF2, PCLAF, PDE1C, PDE3A, PDE4D, PDGFA, PDGFC, PDLIM3, PDLIM4, PDLIM7, PDS5B, PEA15, PFAS, PFDN1, PFN2, PGF, PGM5, PGP, PHB1, PHC2, PHF19, PHF5A, PHF6, PHGDH, PHLDB2, PIF1, PIMREG, PIN1, PITX1, PITX2, PITX3, PKD2, PKDCC, PKM, PKMYT1, PKN1, PKNOX2, PLAC9, PLAGL1, PLEKHA8, PLEKHG2, PLEKHO1, PLK1, PLOD1, PLPPR3, PLSCR3, PMEPA1, PMP22, PNN, PNPLA3, POLA2, POLD1, POLD2, POLE4, POLR1E, POLR1H, POLR2E, PPAN, PPFIBP1, PPIH, PPIL1, PPP1R14B, PPP1R14C, PPP1R3C, PPP2CA, PPP2R3C, PPP4R1, PRC1, PRDX6, PRELID1, PRKCB, PRKDC, PRKG1, PRPF19, PRRC2C, PRSS23, PSMG1, PSRC1, PTGES3, PTMS, PTPN21, PTPRD, PUM3, PURB, PWP1, PWWP3A, PXDC1, PXDN, PXMP2, PYCR1, QKI, RAB31, RAB32, RAB34, RABEPK, RABL6, RAC3, RACGAP1, RAD51, RAI14, RALBP1, RALGPS2, RAN, RANBP1, RANBP17, RAPSN, RARA, RASD1, RASL11B, RBM20, RBMS1, RBMX, RBPJ, RCN1, RDX, RECK, REV1, RFC4, RGCC, RGMA, RGS3, RGS7, RHOB, RHOBTB1, RIF1, RNASEH2B, RNF126, RNPS1, ROCK2, RPL14, RPL18A, RPL21, RPL22L1, RPL27A, RPL32, RPL35, RPL36A, RPL37, RPL4, RPL9, RPP30, RPS16, RPS17, RPS23, RPSA, RRBP1, RRM1, RRM2, RRP1B, RRP7A, RRP9, RSL1D1, RTKN2, RTL8B, RTL8C, RTN2, RUVBL2, RXRG, RYR1, S100A6, S1PR5, SACK1D, SACS, SAE1, SAMD1, SAMD11, SAP30, SAR1A, SC5D, SCARB1, SCARF2, SCD, SCD5, SCT, SCUBE3, SDC2, SEC23A, SEC31A, SEMA6A, SEPHS1, SEPTIN10, SEPTIN11, SEPTIN4, SEPTIN5, SEPTIN7, SERPINH1, SERTAD2, SET, SF1, SF3A2, SFPQ, SFRP1, SGCA, SGCB, SGCD, SGO2, SH3BGR, SH3BGRL, SHMT2, SIRT2, SIX2, SKA2, SKIL, SKP2, SLC16A1, SLC16A2, SLC16A9, SLC1A5, SLC25A13, SLC25A24, SLC25A3, SLC25A6, SLC29A1, SLC44A2, SLF2, SLITRK4, SMAD6, SMAD7, SMAD9, SMARCB1, SMARCC1, SMARCD3, SMC1A, SMC2, SMC3, SMC4, SMC5, SMC6, SMIM10L1, SMPX, SNAI1, SNRPA, SNRPB, SNRPB2, SNRPD1, SNRPE, SNRPF, SNRPN, SORBS3, SOX12, SOX6, SOX8, SPAG5, SPARCL1, SPART, SPATS2L, SPC24, SPC25, SPECC1, SPRY1, SPRY2, SPSB4, SQLE, SREBF2, SRI, SRL, SRM, SRP72, SRPX, SRRT, SRSF1, SRSF2, SRSF3, SRSF7, SSC5D, SSR3, SSRP1, ST3GAL4, ST6GAL2, ST6GALNAC3, STAC3, STC2, STK26, STK38L, SULF2, SUMO3, SUPT16H, SYDE1, SYNCRIP, SYNJ2, SYPL1, SYTL2, SYTL3, TACC3, TAF1D, TAGLN, TAGLN2, TANC1, TARS1, TAX1BP3, TBCB, TBX1, TBX3, TCAF1, TCEAL7, TCEAL9, TCERG1, TCF12, TCF3, TCF4, TCF7L2, TCOF1, TCP1, TDG, TEAD2, TEAD4, TEDC2, TENM3, TEX2, TFAP4, TGFB1I1, TGFBR1, THAP12, THRAP3, THUMPD2, TICRR, TIMELESS, TIMP3, TK1, TLE4, TLN1, TLNRD1, TMED9, TMEFF1, TMEM109, TMEM119, TMEM123, TMEM131L, TMEM167A, TMEM178A, TMEM38B, TMEM47, TMEM88, TMEM97, TMEM98, TMPO, TMSB10, TMSB15A, TNC, TNFRSF12A, TNNC1, TNNC2, TNNI1, TNNT1, TNNT2, TNPO1, TOMM20, TOMM40, TOMM5, TOP2A, TOPBP1, TPI1, TPM1, TPM2, TPM4, TPX2, TRA2B, TRIM28, TRIM44, TRIM5, TRIM59, TRIP13, TROAP, TSC22D2, TSC22D3, TSHZ3, TSPAN12, TSPAN7, TSPAN9, TSPO, TTF2, TTK, TTLL7, TUBA1A, TUBA1B, TUBA1C, TUBB, TUBB2A, TUBB2B, TUBB6, TULP4, TWSG1, TXNDC5, TYMS, UACA, UBE2C, UBE2I, UBE2R2, UBE2S, UBE2T, UBE3B, UCK2, UGDH, UHRF1, USP1, UTP11, UTP14A, VARS1, VASH2, VCAN, VDAC1, VEGFB, VGLL3, VIM, VLDLR, WDHD1, WDR5, WEE1, WWC2, XPNPEP2, XRCC6, XXYLT1, YBX1, YBX3, YWHAG, YWHAH, ZBTB8A, ZCCHC24, ZEB1, ZEB2, ZFHX4, ZIC1, ZNF106, ZNF22, ZNF48, ZNF536, ZNF704, ZNF738

Column: 41467_2025_62523_MOESM11_ESM.xlsx-Fig_8i-TradeSeq_associationTest_results_in_iTEC_thymocyte_co-culture
Genes (1502): A1BG, ABCA12, ABCA13, ABCA5, ABCC3, ABHD6, ACAN, ACLY, ACSL4, ACSS3, ACTL6B, ADA, ADAD1, ADAM11, ADAMTS1, ADAMTS5, ADAMTS9, ADAMTSL1, ADCYAP1, ADD3, ADGRB1, ADGRG2, ADGRL3, ADGRV1, AFAP1L1, AGBL1, AGPAT2, AGPAT3, AGR2, AGR3, AHNAK, AIPL1, AIRE, AKAP12, AKNAD1, AKR1C3, ALCAM, ALDH1A3, ALDOA, ALDOC, ALOX5, AMOT, AMOTL2, ANKFN1, ANKRD1, ANKRD24, ANLN, ANO9, ANXA1, ANXA11, ANXA2, ANXA3, ANXA4, ANXA6, AP3B2, APC2, APLP1, APOBEC3B, APOE, AQP3, AR, ARC, ARHGAP29, ARHGAP42, ARL4C, ARMC3, ARPC1B, ASAH1, ASCL1, ASF1B, ASIC3, ASPM, ASS1, ATCAY, ATF3, ATL2, ATOH1, ATOH7, ATP10B, ATP1A1, ATP1A3, ATP2A1, ATP2A3, ATP2C1, ATP6V0E2, ATP6V1C2, ATP8A1, ATP8A2, ATP8B2, AURKB, B2M, B3GAT2, BAALC, BAMBI, BARHL1, BARX1, BASP1, BCAM, BCL11B, BDNF, BEX1, BEX2, BEX3, BHLHE40, BHLHE41, BIK, BLCAP, BLVRB, BMP2K, BMP3, BMP4, BMP7, BRCA2, BRINP2, BTBD17, BTG2, BUB1, C11orf96, C11orf97, C14orf132, C19orf33, C1orf232, C1orf54, C20orf204, C3orf70, C6orf118, CA10, CA2, CA7, CA8, CACNA1A, CACNA2D1, CACNA2D2, CACNA2D3, CADM2, CADPS, CALB2, CALCB, CALCOCO2, CALD1, CALML3, CALML4, CALML5, CALN1, CALY, CAMK1D, CAMK2B, CAMK2N1, CAMK4, CAPG, CAPN2, CAPS, CARHSP1, CAST, CAV2, CAVIN1, CBFA2T2, CCDC171, CCDC3, CCDC74B, CCDC80, CCDC88A, CCER2, CCKBR, CCL19, CCL25, CCN1, CCN2, CCNA1, CCNA2, CCNB1, CCNB2, CCND1, CCND2, CCNO, CCP110, CCR7, CD163L1, CD164L2, CD200, CD24, CD302, CD36, CD3G, CD47, CD5, CD52, CD74, CD8A, CD9, CD99, CDA, CDC20, CDC20B, CDC25B, CDCA5, CDCA8, CDCP1, CDH15, CDH23, CDH26, CDH6, CDH7, CDH8, CDK1, CDK6, CDKN1A, CDKN2B, CDKN2D, CDO1, CDT1, CEBPD, CELF4, CEMIP, CEND1, CENPA, CENPF, CENPV, CENPW, CEP126, CEP85L, CERKL, CFAP126, CFAP144, CFAP157, CFAP263, CFAP276, CFAP298, CFAP45, CFAP77, CFAP90, CFAP95, CFB, CFD, CH25H, CHAC1, CHD7, CHGA, CHGB, CHI3L2, CHL1, CHRNA1, CHRNA3, CHRNG, CHST1, CHST8, CIB2, CILP, CIMAP3, CIMIP1, CITED2, CITED4, CKB, CLCA2, CLDN3, CLDN4, CLDN5, CLDN6, CLDN7, CLDN9, CLEC18A, CLEC18B, CLEC18C, CLEC2L, CLGN, CLIC1, CLIC3, CLIC6, CLIP3, CLRN1, CLSTN2, CLU, CLUL1, CLXN, CMBL, CMIP, CMTM8, CNGA3, CNIH2, CNKSR2, CNMD, CNOT12, CNR1, CNTFR, CNTN2, CNTNAP2, COL13A1, COL16A1, COL17A1, COL18A1, COL19A1, COL1A2, COL25A1, COL2A1, COL3A1, COL4A1, COL4A2, COL6A1, COL6A2, COL6A3, COL8A1, COL9A3, COMT, COQ8A, CORO1A, CORO2A, CORO2B, COTL1, CPE, CPLX2, CPM, CPNE2, CPXM2, CRABP1, CRABP2, CRACD, CREB5, CRIP1, CRIP2, CRMP1, CRYAB, CSRP2, CTNND2, CTSC, CTSV, CTXND2, CXCL1, CXCL12, CXCL17, CXCR4, CXXC4, CXXC5, CYB5R1, CYBA, CYGB, CYP1B1, CYRIA, DAAM1, DAB1, DACH1, DACT1, DAPL1, DBI, DBN1, DBNDD2, DCC, DCDC2, DCX, DDHD1, DDIT4, DDIT4L, DEFB1, DEPDC1B, DGKD, DGKZ, DHCR24, DHRS2, DHRS7, DIAPH2, DKK3, DLG2, DLGAP5, DLK1, DLK2, DLL1, DLL3, DLL4, DMKN, DMRT2, DNAAF3, DNAH11, DNAH12, DNAJC12, DNM3, DPP10, DPYSL2, DPYSL3, DPYSL4, DPYSL5, DRC1, DSC2, DSEL, DSG2, DSP, DST, DUSP2, DUSP26, DUSP8, DYNC1H1, DYNC1LI1, DYNC2I1, DYSF, E2F7, EBF1, EBF2, ECE1, ECEL1, ECRG4, EDIL3, EEF1A2, EFCAB10, EFHC1, EFHC2, EGFR, EGLN3, EGR1, EGR3, EHF, EIF4EBP1, ELAVL2, ELAVL3, ELAVL4, ELF3, ELOVL4, EMP1, EMP2, EMP3, ENC1, ENHO, ENKUR, ENO2, ENPEP, ENTPD3, ENTPD8, EPB41, EPB41L3, EPGN, EPHA4, EPHA5, EPHX1, EPS8L2, ERBB2, ERFE, ERICH3, ERO1B, ESPL1, ESPN, ESYT2, ETNK1, ETV1, ETV5, EVPL, EYA1, EYA2, EYS, F13A1, F3, FABP3, FABP5, FABP7, FADS1, FADS2, FAIM2, FAM107A, FAM124A, FAM162B, FAM171B, FAM20A, FAM3D, FAM89A, FAT1, FAT4, FBLIM1, FBLN1, FBXO10, FBXO2, FBXO32, FCN2, FERMT3, FGF12, FGF13, FHL1, FLNB, FLRT2, FLRT3, FN1, FNDC5, FOS, FOSB, FOXJ1, FOXN1, FOXO6, FRMD1, FRMD3, FRMD6, FRMPD1, FRZB, FSCN1, FSD1L, FST, FSTL1, FSTL5, FXYD1, FXYD3, FXYD5, FXYD6, FYB1, FYN, FZD7, FZD9, G6PD, GABRB2, GABRB3, GABRG1, GAD1, GADD45A, GADD45B, GADD45G, GAL, GAL3ST1, GALNT13, GALNT14, GALNT16, GALNT6, GALNT9, GALR2, GAP43, GAS1, GAS2, GAS6, GATA3, GBP1, GBP2, GBP5, GCHFR, GDAP1, GDAP1L1, GDI1, GDPD3, GFI1, GFRA1, GFRA4, GGT5, GHRH, GINS2, GIPC3, GJB2, GJB6, GKAP1, GLCCI1, GLRX, GMNN, GNAO1, GNG11, GNG2, GNG3, GNG8, GNMT, GOLM1, GPC2, GPC3, GPC4, GPM6B, GPR143, GPR27, GPR35, GPR4, GPRC5A, GPSM2, GREP1, GRHL3, GRIA2, GRID2, GRK5, GRM7, GRXCR1, GRXCR2, GSN, GSTM3, GSTM4, GSTP1, GSTT2B, GXYLT2, H1-0, H1-2, H1-3, H1-5, H2AC11, H2AC25, H2AJ, H2BC11, H2BC21, H3C2, H3C4, H3C8, HAPLN3, HBEGF, HBQ1, HCAR2, HCN1, HES1, HES4, HES5, HES6, HEY1, HEYL, HHATL, HIC1, HIGD1B, HIP1R, HK1, HLA-A, HLA-B, HLA-C, HLA-DMA, HLA-DMB, HLA-DPA1, HLA-DPB1, HLA-DQA1, HLA-DQB1, HLA-DRA, HLA-DRB1, HLA-DRB5, HLA-E, HLX, HMMR, HMX1, HOATZ, HOPX, HOXB2, HPCA, HPCAL1, HPGD, HRK, HS3ST1, HSD11B2, HSPA1B, HSPA2, HSPB1, HSPB8, HTRA1, HYCC1, ID1, ID2, ID3, IDH2, IER2, IER3, IFI27, IFI30, IFI44L, IFI6, IFITM1, IFITM3, IFT57, IGF2, IGFBP2, IGFBP3, IGFBP4, IGFBP5, IGFBP7, IGFBPL1, IGFL1, IGFL2, IGSF1, IGSF3, IGSF8, IGSF9B, IL1B, IL32, IMPDH1, INA, INPP5A, INPP5D, INSM1, INSYN2A, IQGAP2, IQSEC1, IRS4, IRX1, IRX2, IRX3, ISG20, ISL1, ISLR, ISYNA1, ITGA6, ITGA7, ITIH5, ITM2A, ITM2B, ITM2C, ITPR2, IVNS1ABP, IZUMO4, JAG1, JARID2, JPH4, JPT1, JUN, JUNB, KBTBD11, KCNB2, KCND2, KCNH2, KCNH3, KCNH6, KCNH7, KCNJ6, KCNK1, KCNK3, KCNQ2, KCNS2, KCNV1, KCTD12, KHDRBS2, KIAA2013, KIF19, KIF1A, KIF20A, KIF26B, KIF2C, KIF4A, KIF5C, KIF9, KISS1R, KIT, KITLG, KLC3, KLF10, KLF3, KLF4, KLF5, KLF6, KLHDC8A, KLHL1, KLHL14, KLHL32, KLHL35, KLHL4, KLK10, KLK11, KLK12, KLK8, KNL1, KREMEN1, KREMEN2, KRT13, KRT15, KRT17, KRT18, KRT19, KRT222, KRT4, KRT5, KRT6A, KRT7, KRT8, KRT80, KRT81, KRT85, KRT86, KSR2, L1CAM, L1TD1, LAMB3, LARGE2, LAYN, LBH, LCN15, LCN2, LCORL, LDB3, LDHA, LEMD1, LFNG, LGALS1, LGALS14, LGALS3, LHFPL5, LIMCH1, LIMD2, LIN7A, LIPC, LITAF, LMNA, LMNB1, LMO4, LMO7, LMTK3, LONRF2, LPAR3, LPGAT1, LRCH3, LRG1, LRMDA, LRP1B, LRP2, LRP8, LRRC17, LRRC26, LRRC46, LRRC73, LRRN1, LRRN3, LSAMP, LTBP3, LURAP1L, LY6E, LY75, LYPD1, LYPD3, LYPD8, LYSMD2, LZTS1, MAFA, MAFB, MAL, MAL2, MALL, MANEAL, MAOA, MAP1A, MAP1B, MAP1LC3A, MAP2, MAP3K20, MAP4K4, MAP6, MAPK8IP1, MAPT, MARCHF1, MARK1, MASP1, MB, MBOAT2, MDFI, MDGA1, MDK, MEGF11, MEST, METRN, METRNL, MFAP2, MFAP4, MFNG, MFSD2A, MGP, MGST1, MICAL1, MINDY4B, MKI67, MLLT11, MMP23B, MMP3, MND1, MOB3B, MORC1, MORN5, MPZL2, MREG, MRLN, MSC, MT1F, MT1G, MT2A, MTCL3, MTHFD2, MTSS1, MTURN, MTUS2, MUC15, MUC16, MUC20, MUC4, MXD3, MXRA5, MYBL2, MYBPC2, MYCL, MYH14, MYH9, MYL11, MYL9, MYMK, MYO10, MYO15A, MYO6, MYOM3, NAT14, NAV1, NBPF20, NCAM1, NDEL1, NDNF, NDRG2, NDRG4, NDST3, NEB, NECAB1, NECAB2, NECAB3, NEFL, NEFM, NELL1, NEO1, NET1, NEURL1B, NEUROD1, NEUROD4, NEUROG1, NFIB, NFIX, NFKB1, NFKBIA, NGFR, NHERF1, NHERF2, NHLH1, NHLH2, NHSL1, NIBAN2, NICOL1, NKAIN3, NKAIN4, NKX6-2, NMB, NME1, NMU, NOTCH1, NOTCH3, NOTO, NOVA1, NPC2, NPDC1, NPPA, NPPC, NPTX1, NPW, NPY, NR4A1, NRARP, NREP, NRIP1, NRN1, NRP2, NRXN1, NRXN3, NSG1, NSG2, NT5DC2, NTHL1, NTN4, NTRK3, NUAK2, NUF2, NUMBL, NUPR1, NYNRIN, OAS1, OGFRL1, OLFM1, OLFM3, ORMDL3, OTOF, OTOG, OTOS, OXTR, P2RX3, PACSIN1, PAK3, PALMD, PALS1, PAPSS1, PASK, PAX1, PCBP4, PCCA, PCDH11X, PCDH15, PCDH17, PCDH19, PCDH9, PCDHA4, PCDHB10, PCDHB16, PCDHB2, PCDHB9, PCDHGB6, PCK1, PCLAF, PCLO, PCP4, PCSK1, PCSK1N, PDE1C, PDE5A, PDLIM1, PDLIM3, PDLIM7, PDXK, PDYN, PDZD7, PDZRN3, PDZRN4, PEG10, PERP, PEX5L, PFKFB3, PGA3, PGAM2, PGAP4, PGF, PGM2L1, PHACTR3, PHGDH, PHLDA1, PHLDA2, PHOX2A, PHOX2B, PHTF1, PHYHIP, PIERCE1, PIEZO2, PIF1, PIK3R1, PIMREG, PIR, PKIA, PKIB, PKP1, PLA2G2A, PLAAT4, PLAT, PLCB1, PLD1, PLEC, PLEKHB1, PLEKHD1, PLEKHO1, PLIN5, PLK1, PLK2, PLLP, PLP1, PLPP3, PLPP4, PLPPR3, PLS3, PLTP, PLXNA2, PLXNA4, PLXNC1, PMAIP1, PNCK, PNMT, PODXL2, POMC, PON1, POPDC3, POSTN, POU4F1, POU5F1, PPFIA2, PPFIA4, PPIC, PPL, PPM1E, PPP1R14A, PPP1R17, PPP1R1A, PPP1R1B, PPP1R1C, PPP1R27, PPP2R2B, PPP2R2C, PRAP1, PRB3, PRDX1, PRDX4, PREP, PREX1, PRH1, PRH2, PRKG1, PROX1, PRR15, PRR15L, PRRG3, PRSS1, PRSS12, PRSS16, PRSS2, PRSS23, PRSS35, PRSS36, PRSS8, PRUNE2, PRXL2A, PSIP1, PSMB11, PSTPIP1, PTMS, PTN, PTP4A3, PTPRF, PTPRQ, PTTG1, PTX3, PVALB, PXDNL, PYCARD, QPCT, QPRT, RAB11FIP1, RAB26, RAB3A, RAB3B, RAD51AP1, RALYL, RAMP1, RASAL2, RASD1, RASD2, RASGEF1B, RASSF10, RASSF2, RASSF6, RBFA, RBFOX1, RBM24, RBP1, RBP7, RBPMS, RCOR2, RDH10, RELN, RELT, REM1, RERG, REST, REV3L, RFLNA, RGMB, RGS10, RGS16, RGS17, RGS9, RHBDL1, RHOB, RHOC, RIBC2, RIMS2, RIMS3, RIPOR2, RNF224, ROBO2, ROPN1L, ROR1, RORB, RPH3A, RPRM, RPRML, RRM2, RRP15, RSPH1, RSPH9, RTBDN, RTL8C, RTN1, RTN2, RTN4RL2, RUNX1T1, RYR2, RYR3, S100A1, S100A10, S100A11, S100A13, S100A14, S100A16, S100A2, S100A4, S100A6, S100A7, S100A8, S100A9, SACK1D, SAMD11, SAMD14, SAMD5, SAT1, SAXO6, SCEL, SCG2, SCG3, SCG5, SCGB2A1, SCN1B, SCN3B, SCNN1A, SCPEP1, SCRG1, SCX, SDC4, SEC11C, SELENOM, SEMA3B, SEMA5A, SEMA6A, SEMA6B, SEPTIN11, SEPTIN4, SERINC2, SERPINB2, SERPINB7, SERPINE2, SERPINF1, SERPINI1, SESN3, SEZ6L, SEZ6L2, SFN, SFRP1, SGCE, SGO2, SH3BGRL3, SH3BP5, SH3KBP1, SH3PXD2A, SHC1, SHC2, SHD, SHF, SHISA2, SHISA4, SHISA9, SHOX2, SHROOM2, SKP1, SLAIN1, SLC12A7, SLC14A1, SLC16A11, SLC17A6, SLC1A5, SLC22A31, SLC27A2, SLC34A2, SLC38A8, SLC44A3, SLC46A1, SLC6A8, SLC8A1, SLC8A2, SLCO4C1, SLIT1, SLIT3, SLPI, SMAD9, SMAGP, SMIM18, SMIM22, SMOC1, SMOC2, SMPX, SNAI2, SNAP25, SNAP91, SNCG, SNTG1, SOCS1, SOCS2, SOCS3, SOD3, SORBS2, SORL1, SOWAHA, SOX11, SOX2, SOX9, SPACA9, SPAG6, SPARC, SPATS2L, SPC25, SPDEF, SPHKAP, SPMIP6, SPOCK1, SPOCK2, SPON2, SPRR1A, SPRY4, SQLE, SRGAP1, SRPX, SRRM4, SRXN1, SSC4D, SSTR2, SSX1, SSX2IP, ST14, ST3GAL1, ST3GAL5, ST6GAL2, STAP2, STK32A, STK39, STMN1, STMN2, STMN3, STMN4, STOM, STX1A, STXBP6, SULT1A1, SUSD3, SV2C, SVIL, SYBU, SYN3, SYNGR4, SYNM, SYP, SYT1, SYT11, SYT13, SYT14, SYT4, SYT5, SYTL1, SYTL4, TAC1, TAC3, TACSTD2, TAGLN, TAGLN2, TAGLN3, TAL2, TAMALIN, TBATA, TBPL1, TCEA3, TCEAL5, TCEAL7, TCF4, TCIM, TEKT1, TENM4, TERF2IP, TESC, TFF3, TGFB2, TGFBI, TGFBR2, TGM2, THBS1, THBS3, THSD4, THSD7B, THY1, TIAM2, TIMP1, TIMP3, TINCR, TIPE1, TJAP1, TK1, TLCD3B, TLE4, TM4SF1, TMEFF1, TMEFF2, TMEM100, TMEM106C, TMEM108, TMEM132A, TMEM132E, TMEM158, TMEM163, TMEM176A, TMEM176B, TMEM238, TMEM255B, TMEM265, TMEM37, TMEM54, TMEM74B, TMEM98, TMOD2, TMPRSS3, TMPRSS4, TMPRSS6, TMSB10, TMSB15A, TMSB4X, TNC, TNFAIP2, TNFRSF12A, TNFRSF4, TNFSF15, TNIK, TNMD, TNNI1, TNNT1, TNNT2, TNNT3, TNS3, TOP1MT, TOP2A, TOX, TOX3, TP53I11, TP53I3, TPM1, TPM4, TPPP3, TPX2, TRDN, TRH, TRIB2, TRIM36, TRIM55, TRIM62, TRNP1, TROAP, TRPM8, TSC22D3, TSHZ2, TSPAN1, TSPAN13, TSPAN18, TTLL7, TTLL9, TTN, TTYH1, TUBA1A, TUBA1B, TUBA1C, TUBA4A, TUBB2A, TUBB2B, TUBB3, TUBB6, TUNAR, TWF2, TXN, TYMS, UBASH3B, UBE2C, UBE2S, UCHL1, UGT8, UMODL1, UNC5A, UNC5B, UNC5C, UNC5D, UNC93A, UPK1B, UPK2, UPK3BL1, USH1C, USH2A, USHBP1, UTP3, VAMP8, VASH2, VCAM1, VCAN, VEPH1, VGF, VGLL1, VIPR2, VWA1, VWA5A, WASF1, WDR54, WFDC2, WFIKKN2, WIPI1, WNK1, WNK2, WNT11, WNT4, WNT7B, WWC1, XBP1, XKR4, YPEL2, YWHAH, ZACN, ZBED2, ZCCHC12, ZCCHC18, ZDHHC1, ZEB1, ZEB2, ZFP36, ZFP36L1, ZFP36L2, ZIC2, ZMYND10, ZNF385A, ZNF503, ZNF536, ZNF703, ZNF750, ZWINT, ZYX

Column: 41467_2025_62523_MOESM11_ESM.xlsx-Sup_Fig_1e-mRNA_expression_in_the_201B7_iPSC_line
Genes (8): GATA3, HES1, HES4, HEY1, IRF2, NFKB1, RELA, TRAF6

Column: 41467_2025_62523_MOESM11_ESM.xlsx-Sup_Fig_3b-mRNA_expression_in_the_mCherryhigh_mCherrylow_and_mCherry-_neg_populations_in_201B7_1; 41467_2025_62523_MOESM11_ESM.xlsx-Sup_Fig_4a-mRNA_expression_in_the_mCherryhigh_mCherrylow_and_mCherry-_neg_populations_in_201B7_2
Genes (8): EYA1, FOXG1, GCM2, HOXA3, PAX1, PAX9, SIX1, TBX1

Column: 41467_2025_62523_MOESM11_ESM.xlsx-Sup_Fig_4e-mRNA_expression_in_the_mCherryhigh_mCherrylow_and_mCherry-_neg_populations_in_201B7_2
Genes (8): CCL19, CCL21, CCL25, CLDN4, DLL4, KRT5, KRT8, PSMB11

Column: 41467_2025_62523_MOESM11_ESM.xlsx-Sup_Fig_5c-mRNA_expression_in_the_mCherryhigh_mCherrylow_and_mCherry-_neg_populations_in_409B2_1_and_1383D6_1
Genes (6): CCL19, CCL25, CLDN4, DLL4, KRT5, PSMB11

Column: 41467_2025_62523_MOESM11_ESM.xlsx-Sup_Fig_10a-c-Cluster_markers_of_induced_TEP_subclusters
Genes (630): A1BG, AAK1, ABCA1, ABLIM1, ABLIM3, ABRACL, ACTG1, ADGRL2, ADIPOR1, ADM, ADRB2, AEBP1, AFAP1L1, AFAP1L2, AGBL5, AGPAT1, AGTR1, AK1, AKR1C1, AMOTL2, ANAPC16, ANKH, ANOS1, ANXA2, ANXA3, ANXA4, ANXA5, ANXA6, AOPEP, AP2S1, AP3M2, APLP1, APOC1, APOE, ARHGAP33, ARL3, ASGR1, ATP10D, ATP1A1, ATP1B1, ATP5F1A, ATP5MJ, ATP6AP1, ATP6AP2, ATP6V0A1, ATP6V1D, ATP6V1F, ATPAF1, B4GAT1, BAD, BAG3, BAMBI, BBS1, BCAT1, BCAT2, BCL2, BEX2, BEX4, BMP7, BSCL2, BSPRY, BTG1, C12orf57, C18orf32, C19orf53, C1QTNF4, C1orf115, C1orf54, C5orf15, CA11, CA14, CACHD1, CACNA2D3, CALM1, CALM3, CARHSP1, CASR, CAST, CBR1, CC2D2A, CCDC24, CCDC74A, CCDC74B, CCDC86, CCDC88A, CCKBR, CCNDBP1, CD24, CD59, CDH11, CDH15, CDH2, CDO1, CDON, CDV3, CHCHD10, CHMP4B, CHN1, CHRDL1, CHRM2, CIART, CIMAP3, CIRBP, CISD1, CITED2, CLCNKB, CLIP3, CMTM3, CNIH1, COBLL1, COL1A2, COL2A1, COMMD6, COMMD7, COMT, COPS9, COQ4, COX14, COX7C, COXFA4, CPE, CPQ, CPXM1, CRACD, CREG2, CRISPLD1, CRYBB1, CSTPP1, CTNNAL1, CTSC, CTSZ, CTTNBP2, CUTA, CYB5R2, CYGB, DACH1, DACT3, DAD1, DALRD3, DBI, DCC, DCTN3, DDAH2, DECR1, DHX40, DIPK2A, DNAAF4, DNAJB9, DNAJC4, DNAL4, DNALI1, DNM1, DOP1B, DPCD, DPY30, DSG2, DTD1, DTX2, DTX3, DUSP26, DYNC2I2, DYNC2LI1, DYNLRB2, DYNLT1, ECEL1, EEF1A1, EEF1A2, EFHC1, EFHD2, EFNB1, EFNB3, EIF1B, EIF3L, ELOVL4, EMID1, EMILIN2, EMP2, EMP3, ENC1, ENO2, EPB41L1, EPB41L5, EPCAM, EPHA7, EPHB3, ERGIC3, ERI3, ESPN, ESRRG, EYA1, EZR, F3, FABP5, FAM110A, FAM110B, FAM13A, FAM229B, FARP1, FAT3, FAXDC2, FBLIM1, FBLN1, FBP1, FGF13, FGFR1, FHL1, FHOD3, FIS1, FLRT3, FN1, FNDC4, FOXC2, FOXP1, FRMD3, FSCN1, FSD1, FTL, FUZ, FXYD1, FYN, FZD4, GABARAP, GABBR1, GADD45G, GALNT13, GALNT18, GAS1, GAS7, GATA3, GCM2, GCNT1, GDI1, GGT7, GK5, GLCE, GLMP, GNG10, GPD1, GPR160, GPX7, GRM7, GSTM3, GSTP1, GSTT2B, GYG1, GYPC, H1-0, H1-10, H2AZ2, HADHA, HBD, HIGD2A, HLA-DPB1, HS3ST1, HS6ST3, ICA1, ID4, IFI6, IFITM1, IFITM2, IFT22, IFT27, IFT57, IFT81, IFT88, IFTAP, IGBP1, IGF1R, IGFBP2, IGFBP3, IGFBP5, IGFBP7, IGSF9, IKBKB, IL11RA, INO80B, IRF2BPL, ISOC1, ITGB5, ITGB6, ITPR1, KANSL1L, KCNH3, KCNJ15, KCNMA1, KCTD12, KCTD6, KDELR1, KDR, KIF16B, KIF3A, KIF9, KLHL14, KRT18, KRT7, LAPTM4B, LDB1, LDOC1, LIM2, LMBR1, LMOD1, LNPEP, LRPAP1, LRRC23, LRRC49, LRRIQ1, LRRN1, LSAMP, LY6H, LYPD1, LYPD6, MACROD1, MAFB, MAGI2, MAK, MAL2, MAN1A2, MAN2A1, MAOA, MAP1B, MAP2K5, MAP4K4, MAP9, MAPK10, MAPK13, MAPRE3, MARCHF3, MATCAP2, MBOAT7, MCC, MEGF10, MEIS3, METAP2, MGST1, MICOS13, MLLT11, MMP14, MORN2, MRPL43, MRPL52, MSX2, MTARC2, MTSS1, MXRA7, MYBPC2, MYEF2, MYL4, MYL6B, MZT2A, MZT2B, NAA38, NAALAD2, NAPA, NAT14, NAXE, NCAM2, NDUFA1, NDUFA3, NDUFA5, NDUFB11, NDUFB5, NENF, NFU1, NGF, NHS, NHSL3, NICOL1, NME5, NR2F1, NR2F2, NRXN3, NTM, NUAK1, NUCB2, ODAD3, ODC1, ODF2L, OPN3, OSBPL1A, OSBPL9, OXA1L, OXGR1, P4HTM, PACRG, PAK2, PAM, PARP8, PARVB, PCBP2, PCBP4, PCDH15, PCDH9, PCSK1N, PDGFC, PDHB, PDLIM2, PDLIM4, PEX5L, PFDN5, PFKM, PFN2, PGF, PHB2, PHGDH, PID1, PIGQ, PJA1, PKIA, PKIG, PKP2, PLAT, PLCB4, PLEKHB1, PLEKHB2, PLEKHG6, PLP1, PLXDC2, PNMT, POLR2F, PPFIBP2, PPM1H, PPP1CC, PPP1R1A, PRDX3, PRDX6, PRICKLE2, PRKAR2B, PRKCG, PRKD1, PRLR, PRRX2, PRSS23, PRTG, PRXL2A, PTCH1, PTGR1, PTH, PTPRG, PWWP3B, QPRT, RAB13, RAB17, RAB38, RAB3B, RAB7A, RABAC1, RAC3, RALB, RARRES2, RASAL1, RBFOX1, RBFOX3, RBM38, RBP1, RCOR2, REEP2, RERE, REXO2, RGL3, RHBDD2, RHOD, RHPN1, RNF217, RNF5, RPRM, RPS27, RSPO3, RTN3, RTN4RL2, RWDD1, RXRA, S100A13, S100A6, SALL2, SAT2, SBSPON, SCG5, SDC2, SDCBP, SEC11A, SEL1L3, SELENBP1, SELENOM, SELENOP, SEMA6A, SEPTIN2, SERINC1, SERPINB6, SERPING1, SFRP2, SFXN4, SGCB, SGK1, SGPP2, SH3BGRL2, SH3GLB2, SHC2, SHFL, SHISA4, SHMT1, SIGIRR, SKAP2, SLAIN1, SLC16A3, SLC22A17, SLC25A24, SLC25A37, SLC25A6, SLC26A11, SLC29A1, SLC2A1, SLC35D2, SLC44A1, SLC7A6, SLC7A8, SLCO5A1, SLIT3, SMARCD1, SNTG2, SNX9, SORBS3, SOX13, SOX2, SPAG16, SPARC, SPATA6, SPCS3, SPPL2B, SPTBN1, SRI, SSBP2, ST6GALNAC3, STAC, STK33, STMP1, STRA6, STT3B, STX2, SULF2, SUPT4H1, SVBP, SWI5, SYCP2L, SYNGR1, SYPL1, TBC1D1, TBC1D19, TBC1D8, TBX1, TCEA2, TCEAL3, TCTN1, TEAD1, TEX9, TFPI, THSD7A, TIMP3, TIPARP, TKT, TLE1, TMEM106C, TMEM125, TMEM176A, TMEM37, TMEM47, TMEM98, TMSB4X, TMX4, TNFAIP2, TPD52L1, TPM1, TRAPPC1, TRIB2, TRIL, TRIM24, TRIM45, TRNP1, TRPS1, TSPAN2, TSPAN33, TSPAN4, TSPO, TSPOAP1, TSPYL4, TTN, TUBA1A, TUBB2A, TUBB2B, TUBB3, TUBB4A, TUSC3, UBB, UBE2E1, UBE2E3, UBE2H, UBE2L6, UBXN11, UCHL1, UQCRB, USF2, VAMP2, VAMP8, VCAM1, VCAN, VEGFA, VEGFC, VIM, VSTM4, WBP1, WDR54, WDR86, WFS1, WNT11, WNT5A, WSB2, XBP1, YARS2, YPEL3, YWHAH, YWHAQ, ZDHHC2, ZG16B, ZHX1, ZMIZ1, ZNF33B, ZNF385A, ZNF385D, ZNF503, ZNF711, ZNRF3

Column: 41467_2025_62523_MOESM11_ESM.xlsx-Sup_Fig_10a-c-Unnamed_3
Genes (378): A1BG, ACKR3, ACTG1, ACTN1, ADAMTS18, ADAMTS5, ADAMTS6, ADGRF1, AKAP12, AMOTL2, ANK3, ANKRD1, ANKRD29, ANP32B, ANXA3, ANXA6, APEX1, APP, ARL4A, ARL5A, ARMCX6, ARSJ, ASAH1, ASAP2, ASPM, ATP1A1, ATP5MC2, BCAM, BCL2L1, BEX2, BID, BLNK, BMP4, BMP7, BTF3L4, C12orf57, C19orf33, CADM1, CALD1, CALU, CAMK2D, CAMLG, CAPG, CARHSP1, CAST, CCKBR, CCN1, CCN2, CCNB1IP1, CCNG1, CCNI, CD200, CD24, CD36, CD99, CDC42EP3, CDC50A, CDH18, CDH6, CDH7, CDK6, CENPV, CERCAM, CIRBP, CITED2, CLDN6, CLIP3, CMTM3, CNN2, CNR1, CNTN5, COL11A1, COL18A1, COL26A1, COL2A1, COL3A1, COL8A1, COMT, CPNE2, CPXM1, CREG1, CSDE1, CTDSPL, CTNNA2, CTSC, CUTA, CXADR, CXCL2, CYYR1, DAB1, DAB2, DBN1, DCHS2, DDAH2, DDX39B, DEFB1, DEK, DSEL, DTNA, DUSP26, E2F5, ECEL1, EFEMP1, EFNB2, EIF2S3, EIF3E, EIF3F, EIF3L, EIF4A2, ELF3, EMB, EMC10, EMID1, EPCAM, EPHB2, EPS8L2, ERGIC1, ERP27, FABP3, FADS1, FAM3C, FGF13, FILIP1, FKBP10, FKBP7, FLRT3, FN1, FOS, FOXP1, FREM2, FSCN1, FSTL1, FTL, FXR1, GALNT7, GATA3, GDI2, GJB6, GLUL, GNAI1, GNG10, GOLIM4, GPC6, GPM6A, GPRC5A, GSTP1, GYG2, H1-0, H1-10, H3-3B, H4C3, HAPLN3, HDAC2, HEBP1, HMGA1, HMGA2, HMGB2, HMGN2, HMGN3, HNRNPA1, HNRNPDL, HNRNPK, HPN, HSP90AB1, ID1, ID2, ID4, IFITM2, IGDCC3, IGF2, IGF2BP1, IGFBP5, IGFN1, IGSF9, IL1RAPL1, IMPDH2, IRS2, ISYNA1, ITIH5, ITPRID2, KCNJ16, KDELR1, KHDRBS2, KLHL14, KLK6, KRT18, LAMA4, LAPTM4B, LCORL, LDHB, LDOC1, LGR4, LHFPL2, LMO4, LRP4, LRRN1, LTA4H, LYPD6, LYPD6B, MACIR, MAD2L2, MAGED2, MAL2, MAP2, MED28, MEIS1, MEIS2, MEIS3, MEST, MFAP2, MFGE8, MGST1, MID1, MLLT11, MUC16, MYADM, MYEF2, MYH10, MYH14, MYL6B, MYL9, NAP1L1, NDN, NDST3, NEFM, NHERF1, NIPSNAP1, NKTR, NLGN4X, NONO, NPC2, NPM1, NPY1R, NR2F1, NR2F2, NREP, NRM, NT5DC2, NUAK1, ODC1, OLFM2, PAFAH1B3, PAM, PAWR, PAX9, PCBP2, PCBP4, PCDH17, PCDH18, PCDH7, PCGF2, PDGFC, PDPN, PEG10, PFKM, PGRMC1, PHGDH, PIM1, PKP2, PLEKHG4B, PLEKHO1, PLSCR3, PNOC, PON2, POPDC1, POPDC3, PPFIBP1, PPL, PPP1CC, PPP1R3B, PPT1, PRMT1, PRSS22, PRSS23, PRSS35, PTMS, QKI, QPRT, RBMX, RCN1, RCN2, RDX, RHOBTB3, RORB, RPLP0, RPS27, RPS29, RPSA, RTN3, S100A10, S100A11, SCARA3, SCARF2, SCUBE3, SDC2, SELENOM, SEMA3B, SEMA3C, SEMA3D, SEMA6A, SET, SH3GLB2, SHMT2, SIX2, SKIL, SLC16A1, SLC1A5, SLC25A24, SLC25A6, SLC2A3, SLC39A10, SLC44A1, SLC44A2, SLC7A2, SLC8A1, SLCO4C1, SMAD7, SMS, SNCA, SORBS3, SOX4, SOX7, SPCS3, SPOCK1, SRI, SSR2, ST6GAL2, STAC, STMN1, SUMO2, SVBP, TAF1D, TBC1D1, TCF4, TCF7L2, TCIM, TEAD2, TGFB2, TGM2, TIMP3, TKT, TMEFF1, TMEM106C, TMEM132A, TMEM54, TMEM9, TMEM98, TMPO, TMSB10, TMSB4X, TNFRSF19, TNMD, TNNI1, TOMM20, TOX3, TPM1, TPPP3, TRIM24, TRIM55, TSHZ2, TSPAN12, TSPAN13, TSPAN2, TSPAN6, TUBA1A, TUBB, TUBB2B, TXNDC5, UBL3, UCHL1, VCAN, VGLL1, VIM, WASF1, WFDC2, WNT11, YPEL3, ZNF503
